Paper: PMC13534204
Source: Rummagene, which extracts columns of genes from supplementary tables. Genes are given as human symbols even where the study used another organism, and not in the table's order.

Column: v1.xml-Table_1-Gene
Genes (13): ACTG1, CDH23, GATA3, HARS2, MITF, MYO15A, MYO6, MYO7A, OTOA, OTOG, PTPRQ, STRC, USH2A
